Paper: PMC10241223 (part 2 of 2)
Gene lists read by software from the paper's tables and supplementary files (Rummagene). Names were converted to human gene symbols, whatever the organism studied; row order is not kept.

Column: mmc7.xlsx-Table_S6_Sheet15-Table_S6_Sheet15_The_gene_regulatory_network_of_HES4_in_PCW3
Genes (6): BATF3, FOXL1, HES1, HES4, KLF10, TF

Column: mmc7.xlsx-Table_S6_Sheet15-Unnamed_1
Genes (418): ACRBP, ACSF3, ACTG2, ACTN4, ADCK5, ADD3, AHR, AKT3, ALDH1A2, ALDOC, AMIGO2, ANKRD9, ANKS1A, ANXA4, APLNR, AQP1, ARF1, ARHGAP18, ARHGAP6, ARHGDIG, ARL4A, ARL4D, ARL6, ARMCX5, ARRB1, ARSI, ATF3, ATP6AP2, AVPI1, B3GNT7, B4GALT2, BACH2, BAG3, BATF3, BBC3, BBX, BCAR3, BCAS4, BCL6B, BLOC1S3, BMPER, BPNT2, BRD2, BTG3, C3orf52, C3orf70, CABP1, CALCOCO2, CALD1, CAMK2D, CAMK2N1, CAPN1, CAPN11, CARD19, CBL, CBX6, CBX8, CCDC61, CCN1, CCN2, CD1D, CD9, CDC42BPA, CDC42EP1, CDK13, CEBPB, CEMIP2, CGNL1, CMIP, CNN1, CNNM2, CNOT8, COL1A1, COL6A3, COPG2, COPS2, COXFA4L2, CPVL, CREB3L1, CRY1, CSGALNACT1, CTHRC1, CTNND1, CTSB, CUL3, CUL4B, CXCL16, DAB2, DARS1, DDAH1, DDIT4, DENND2D, DENND4A, DGCR2, DIXDC1, DKK1, DLC1, DLGAP3, DLGAP4, DNAJA4, DNAJC5B, DNER, DOK4, DOLK, DOP1A, DPY19L1, DPY19L3, DTNA, DUSP1, DUSP14, DUSP4, ECE1, EFNA3, EGFL7, ELFN1, EMP3, EPB41L4B, EPO, EPOR, ERF, ESS2, EXOC1, FAM78A, FANCL, FBXO10, FLNB, FOXC2, FOXD3, FOXL1, FXYD7, GADD45B, GALE, GAS2, GATA4, GJA4, GJA5, GNA11, GNA13, GNA14, GNAL, GPBAR1, GRM3, GULP1, H2AJ, H2BC11, H2BC12, H2BC21, H4C16, H4C8, HBP1, HECTD2, HES1, HES4, HEY2, HOXA13, HRH1, HSPA12B, HSPA5, ICMT, IER2, IER5L, IGF1, IGF2, IGFBP5, IKBIP, INA, ING1, ING5, IRF5, IRS1, ISM1, ITGA1, ITGA7, ITGB1, ITPRID2, JAK1, JOSD2, JPH4, JUNB, KCNA5, KCNC4, KCNH7, KCNJ8, KCNN1, KIF5A, KIFC3, KIN, KLC1, KLF10, KLF3, KLHL22, LARP1B, LASP1, LDB1, LFNG, LIMA1, LMF1, LMOD1, LMTK1, LMTK3, LRIG3, LRP1, LRRC57, LRRC8A, LTN1, MAFF, MAK, MAP1LC3A, MAP1LC3B, MAP1LC3B2, MAP3K8, MAPK9, MAPT, MCCC2, MCHR1, MEGF10, MEOX1, MIXL1, MPEG1, MRC2, MTMR10, MTPAP, MXI1, MYEF2, MYH9, MYL9, MYLK, MYO1E, NAB2, NAPA, NAT1, NCAM1, NCCRP1, NCF2, NCKAP5, NDST1, NECAB3, NEDD1, NIN, NINJ2, NLK, NLRP1, NOTUM, NPAS4, NR1D1, NR4A1, NRG2, NTRK2, NUAK1, NUDT8, OSBPL6, P2RY14, P4HA2, PACS2, PAG1, PALMD, PCDH7, PCP2, PDE4C, PDZK1IP1, PELI2, PIGV, PITPNM2, PLA2G15, PLBD2, PLEKHF1, PLP1, PLPP7, PLXNA2, POGLUT2, PPM1M, PPP1R15A, PRL, PRMT2, PRR7, PRRX2, PTP4A2, PTPN12, PTPN7, PTX3, RAB11B, RABGGTA, RARA, RBM43, RCAN1, RCN3, REN, REXO1, RGS12, RGS16, RGS20, RHOB, RHOBTB2, RHOH, RILP, RIMKLB, RIPPLY1, RNF17, RNF24, RORA, RRBP1, RREB1, RSPO1, RTKN, RUNX3, RXRA, S1PR5, SARDH, SCHIP1, SDC4, SERPINE1, SESN2, SETBP1, SFRP1, SFRP4, SH3BP1, SHE, SIT1, SLC16A2, SLC16A4, SLC1A1, SLC22A3, SLC25A20, SLC25A25, SLC2A6, SLC8A3, SLC9A9, SMOX, SMUG1, SNAI1, SNAI2, SNX8, SOCS1, SOCS5, SOST, SOX13, SOX4, SOX9, SP7, SPARC, SPATA2, SPATA6, SPI1, SPON2, SPRY4, SPSB2, SSBP4, SSTR2, ST6GAL2, STAM, STRN, STRN4, STUM, SYNGR2, SYP, TAGLN, TBC1D23, TBX6, TCEAL7, TFAP4, TGFBRAP1, TM9SF2, TMBIM1, TMEM139, TMEM143, TMEM59L, TMOD3, TNFAIP3, TNFRSF19, TNFRSF21, TNFSF10, TNFSF11, TNIK, TNIP1, TOM1L2, TOMM40L, TOR1AIP2, TP53I11, TPM2, TPM4, TRIM27, TRPC1, TSC22D1, TTLL12, TTPAL, TXNIP, UBAP1, UBC, UGDH, UNC13B, USP36, USPL1, VANGL2, VCL, VEZF1, VIPR2, VIT, VKORC1L1, VPS37C, VRTN, VTN, WASF2, WBP2, WNT8A, WWC3, XYLT1, YPEL5, YWHAG, ZCCHC12, ZCCHC24, ZEB2, ZFYVE27, ZNF296, ZNF385B, ZNF394, ZNF467, ZNF77, ZNG1A

Column: mmc7.xlsx-Table_S6_Sheet16-Table_S6_Sheet16_The_gene_regulatory_network_of_POU5F1B_in_PCW3
Genes (6): HESX1, NANOG, POU5F1B, SOX2, TCF7L2, TF

Column: mmc7.xlsx-Table_S6_Sheet16-Unnamed_1
Genes (638): A4GALT, ABCA1, ABCA5, ABHD12, ABI2, ACYP1, ADA2, ADCYAP1, ADGRF5, ADORA1, AGPAT4, AGTRAP, AKAP1, ALPL, ALX1, AMOT, ANK2, ANKS1B, ANTKMT, APBB2, APC2, APOE, ARG2, ARHGEF4, ARHGEF9, ARID1A, ARID4B, ARK2C, ARMH4, ARNT2, ARRB2, ASRGL1, ATCAY, ATF2, ATF7, ATP1A2, ATP8B4, ATXN3, ATXN7L2, AUTS2, BAZ2B, BBC3, BCL2L11, BCL7A, BCL9L, BCLAF1, BDH1, BEND3, BEND5, BOC, BPTF, BRD3, BRSK2, BTBD17, BTBD3, BTF3L4, BTG1, C1orf54, C8orf76, CA14, CAMK2N1, CAMKV, CANX, CAPN6, CARHSP1, CCDC136, CCDC160, CCDC85C, CCND1, CCNG1, CCNI, CD200, CD248, CD82, CDC42SE2, CDCA7, CDH11, CDH2, CDH4, CDH6, CDH7, CDH8, CDKL5, CDKN1B, CELF2, CELF5, CELSR1, CELSR2, CEMIP2, CENPF, CENPV, CFAP95, CGNL1, CHAC1, CHD7, CHMP2B, CKMT1A, CLDN6, CLIP1, CLN5, CNKSR2, CNKSR3, CNR1, CNTN2, CNTNAP2, COL9A1, CPSF6, CRABP1, CREB1, CREBZF, CRMP1, CRYBG2, CSTF2T, CSTPP1, CTNNBIP1, CTTNBP2NL, CXADR, CXXC4, CYP4F22, DAAM1, DACH1, DBN1, DCAF4, DCAF8, DCTD, DCTN2, DDIT4, DDR1, DDR2, DDX3X, DDX43, DDX5, DDX6, DHX30, DHX32, DLC1, DLG1, DLK1, DLX5, DMD, DNAJB5, DNMT3B, DPYSL3, DPYSL4, DPYSL5, DSTYK, DUSP4, E2F7, EBF1, EDNRA, EDNRB, EFNA5, EFNB1, EGFLAM, EHBP1, EIF4E, ELAVL2, ELAVL4, EMD, EML1, EN1, ENAH, EPB41L1, EPHA4, EPHA7, ERBB2, ERI3, ERMN, ERO1B, ETV1, EXOC6, EZH1, F11R, FAM124A, FAM161A, FAM241B, FAT1, FAT4, FBLN5, FBP1, FBXO11, FERMT2, FEZ1, FEZF1, FEZF2, FGD4, FGF12, FGF13, FGFR1, FGFR4, FHL1, FHOD3, FIGN, FILIP1, FJX1, FLRT3, FMR1, FN1, FNBP1L, FOXA2, FOXN3, FOXP1, FREM1, FUT8, FUT9, FYN, FZD2, FZD3, FZD5, FZD7, GABBR1, GABRA4, GABRB2, GALC, GAS2L3, GATA3, GATA6, GEMIN8, GFRA1, GJA1, GJA5, GLDC, GLI3, GLUL, GNAI2, GNAS, GNG4, GPC4, GPM6B, GPR19, GPRC5B, GRIA1, GRIN2B, GRM7, GTSF1, H1-4, H1-5, H2BC5, H3-3A, H3-3B, H4C8, HAAO, HBP1, HDAC11, HDIP1, HECTD2, HES1, HES5, HESX1, HJURP, HMGA1, HNF1B, HNRNPH3, HOXA2, HOXD3, HRK, HS3ST3A1, HTR2C, HYCC2, ICMT, ID2, ID4, IGF2BP2, IGF2BP3, IGFBP2, ILDR2, INPPL1, INSIG2, IPO5, IPPK, IRX2, ISLR, ITGA2, JARID2, JMY, KATNAL1, KCNIP2, KCNJ16, KCNK10, KCTD6, KDM3A, KIAA0232, KIF1B, KIF21A, KIF5A, KIF5C, KLF3, KLHDC8A, KLHL14, KLHL4, KLHL5, KLHL7, LARP1B, LGI1, LHPP, LHX1, LHX2, LHX3, LHX5, LIN28A, LITAF, LMAN1, LMCD1, LMO3, LPAR4, LPCAT4, LRIG1, LRP2, LRRC4, LRRC4C, LRRC8A, LRRN1, LRRN3, LRTOMT, MAD2L2, MAF, MAFB, MAGI1, MAP1A, MAP1B, MAP2, MAP3K9, MAPK10, MAPK6, MARCKSL1, MAT2A, MBTD1, MCF2L, MEX3A, MGLL, MGST1, MLLT10, MN1, MORF4L1, MSI2, MXI1, MYF5, NACC1, NANOG, NAPEPLD, NAV1, NAV2, NBEAL1, NCAM1, NCAN, NCOA5, NDP, NDRG3, NEK3, NELL2, NEUROG2, NFATC4, NFE2L3, NFIB, NFYB, NKD2, NKX2-1, NKX2-2, NKX2-8, NKX6-1, NLGN4X, NOB1, NOVA1, NPAS1, NPTX2, NR6A1, NRCAM, NRG1, NRXN3, NSD2, NSD3, NTF3, NTM, NUAK2, NUCB2, NUDT12, NUFIP2, NUP107, NXF3, OGA, OGT, OLFM1, OLIG2, OLIG3, OSBPL2, OTULINL, OTX2, PABPN1, PAFAH1B1, PAK5, PATZ1, PAX2, PAX5, PAX6, PBX1, PCDH11X, PCMTD1, PCYT1B, PDE4D, PEA15, PGPEP1, PHF21A, PHIP, PHYHIPL, PIK3C2B, PIK3IP1, PIM1, PIM2, PIP5K1B, PIPOX, PLAC1, PLAGL1, PLEKHA1, PLEKHA5, PLEKHB1, PLPP1, PLPP5, PLPPR1, PLXNB1, POGZ, POU2F1, POU3F1, POU3F2, POU5F1, PPM1D, PPM1L, PPP1R9A, PPP2R2B, PRDM13, PRICKLE1, PRKAA2, PRKCZ, PRMT8, PRR7, PRRG1, PRSS23, PRTG, PSAT1, PSD3, PTBP2, PTCH1, PTN, PTP4A1, PTPRD, PTPRO, PTPRS, PUF60, RAB11FIP4, RAB27A, RAB3IP, RAB6B, RAI14, RARA, RARB, RAX, RBFOX2, RBMS3, RBPJ, RBPMS, RCN1, REEP6, RERE, RFX4, RGMA, RGMB, RGS16, RIC3, RINT1, RND2, RNF220, RNF24, RNF38, RNF44, RNLS, ROR1, RPL17, RPRD1A, RPS16, RRAS2, RSF1, RTN1, RTN3, RUNX1T1, SACS, SALL1, SALL2, SALL3, SALL4, SAP30, SATB1, SBK1, SCPEP1, SDCBP, SEC63, SEMA3A, SEMA6A, SEMA6D, SET, SFRP1, SFRP2, SH3GL3, SHCBP1, SHROOM3, SIAH1, SINHCAF, SIX3, SIX6, SLC1A6, SLC25A22, SLC2A1, SLC35F1, SLITRK5, SLITRK6, SMARCA5, SMARCC1, SMARCC2, SORBS3, SORCS1, SOX1, SOX11, SOX13, SOX2, SOX21, SOX3, SOX4, SOX9, SP5, SPARCL1, SPART, SPRY2, SRGAP3, SSBP2, STC1, STC2, STEAP1, STMN3, STON1, STOX2, STX16, SULF1, SYNE2, SYT11, SYT17, TACC2, TAF7, TBC1D14, TBC1D9, TBL1X, TBPL1, TCF7L2, TEAD1, TET1, TGIF1, THRB, TIAM2, TLCD3B, TLE2, TLE4, TMEM101, TMEM218, TMEM47, TMEM52, TMEM74, TMTC2, TMX2, TNRC6C, TOX3, TRIB2, TRIM2, TRIM62, TRIM71, TRPC4, TSC22D1, TSHZ2, TSPAN5, TTYH1, TUBA1A, TUBB2A, TUBB2B, TUFT1, TUT1, TXNIP, UBE2E2, UBIAD1, UGCG, UGP2, USP44, USP49, USP54, USP8, USP9X, VANGL2, VCAN, VEZF1, VIT, VSTM2A, WIF1, WLS, WNK3, WNT5A, WNT7B, WSB1, WSCD1, ZBTB16, ZBTB20, ZDHHC14, ZDHHC8, ZDHHC9, ZEB2, ZFHX4, ZFP36L1, ZFP62, ZIC1, ZIC2, ZIC4, ZIC5, ZMAT4, ZMYM2, ZMYM3, ZMYND8, ZNF117, ZNF219, ZNF232, ZNF281, ZNF296, ZNF397, ZNF462, ZNF521, ZNF532, ZNF608, ZNF638, ZNF644, ZNF664, ZNF672, ZNF680, ZNF703, ZNF706, ZNF710

Column: mmc4.xlsx-Table_S3_Sheet_1-Unnamed_1
Caption: and 3B and expressed distinct sets of genes along a pseudo-spatial trajectory (Figure 3C; **Table S3**)  Table S3. DEGs for neural tube progenitors and the ligand-receptor pairs between neural and non-neural clusters, related to Figure 3This table contains the DEGs for the forebrain, midbrain, hindbrain, and spinal cord progenitor clusters, and the ligand-receptor pairs from the CellChat analysis
Genes (340): AIF1L, AK4, ALDOA, ANGPT1, ANP32B, AP1S2, AP2M1, APLP1, APOE, ARG2, ARID5B, ARL4A, ARRDC3, ASGR1, ASMTL, ASRGL1, ATP2B1, ATP5MF, BAZ2B, BCAM, BIRC5, BST2, BTG1, BTG2, C12orf57, C1orf54, C6orf141, CA4, CADM1, CALD1, CAMTA1, CCN2, CD47, CD99, CDX1, CDX2, CENPF, CFAP92, CITED2, CKB, CLDN6, CLK1, CMTM7, CNN2, CNN3, CNTNAP2, COTL1, COX7C, COXFA4L2, CRABP1, CRABP2, CTNNBIP1, CYB5A, CYCS, CYP26A1, DBI, DDIT4, DLK1, DMKN, DPYSL3, DSTN, DTYMK, DUSP1, DUSP6, DYNLL1, EDNRB, EEF1A1, EEF1B2, EEF2, EFEMP1, EGLN3, EGR2, EIF5, ELP4, EMD, EN1, ENO1, EPHA4, ETFB, FABP5, FBLN1, FERMT2, FEZ1, FEZF1, FJX1, FKBP10, FKBP1A, FLRT3, FRZB, FSCN1, FST, FTH1, FTL, FZD5, GALP, GJA1, GLUL, GNAS, GPC3, GPM6B, GPX4, GYPC, H2BC12, H3-3A, HES1, HES4, HESX1, HINT1, HMGB2, HNF1B, HOXA1, HOXA2, HOXA3, HOXB1, HOXB2, HOXB3, HOXB4, HOXB8, HOXB9, HOXD1, HOXD3, HOXD4, HSPA8, HSPB1, ID2, IDH2, IFI27L2, IP6K2, IPO5, IQGAP2, ITM2C, JUN, KAT7, KLF6, KRT18, KRT8, LAMP5, LAPTM4A, LAPTM4B, LARP7, LDHA, LDHB, LGI1, LHX2, LHX5, LIMCH1, LIN28A, LITAF, LIX1, LMAN1, LMO1, LSAMP, MAD2L1, MAFB, MAP1B, MAP2, MAPK10, MCM7, MDK, MEIS1, MEIS2, MEST, METRN, MGST1, MPC2, MSX1, MT-ATP6, MT-CO1, MT-CO2, MT-CO3, MT-ND3, MT-ND5, MTA3, MYH10, MYL6, NAP1L1, NDUFS5, NEK3, NES, NEUROG2, NHP2, NME4, NNAT, NONO, NPM1, NRGN, NRIP3, OLFM3, OTX2, PABPC1, PAMR1, PAX2, PAX6, PAX8, PCBD1, PDHB, PDLIM1, PDPN, PERP, PFDN4, PFN1, PGK1, PGM1, PIMREG, PKM, PLD3, PLP1, PLTP, PMEL, PNCK, PPIA, PPP1R17, PRDX1, PRTG, PSAP, PSMB5, PTMA, PTN, PTX3, PUF60, RACK1, RAN, RASL11B, RAX, RBP1, RBPMS, RCN2, REC8, RFX4, RNF220, RNF24, ROMO1, RPL11, RPL12, RPL13A, RPL21, RPL22, RPL24, RPL26, RPL27, RPL27A, RPL3, RPL30, RPL31, RPL34, RPL35A, RPL37, RPL37A, RPL9, RPS12, RPS13, RPS15A, RPS18, RPS19, RPS23, RPS27L, RPS3A, RPS7, S100A10, S100A13, SCG5, SELENOP, SEMA6A, SERPINE2, SERPINF1, SET, SFRP1, SFRP2, SH3BGRL3, SHISA2, SHMT2, SIX3, SKAP2, SLC16A3, SLC2A3, SLIRP, SMOC1, SMS, SOX11, SOX3, SOX4, SP5, SPARC, SPINT2, SREK1IP1, SRP14, SRSF5, STC2, STEAP1, STMN2, STMN4, STOM, STRA6, SUMO1, TAGLN3, TFAP2A, TFDP2, TFPI, TGIF1, THY1, TIA1, TKT, TLCD3B, TLE5, TMEM123, TMEM74, TMEM97, TMSB10, TMSB4X, TNNT1, TPBG, TPI1, TPM1, TSC22D1, TSHZ2, TSPAN7, TUBA1A, TUBA1B, TXN, TXNIP, UBL5, UCHL1, UQCRC1, UQCRH, USP44, VCAN, VGLL4, VIM, VSNL1, WIF1, WLS, YWHAZ, ZBTB16, ZFP36L1, ZFP36L2, ZFP42, ZNF503, ZNF703, ZNF706, ZNF814

Column: mmc4.xlsx-Table_S3_Sheet_2-Unnamed_2
Genes (28): ANGPTL4, APP, BMP4, BMP5, CADM1, CDH1, DSC2, F11R, F2, FGF17, GRN, JAM3, LAMA1, LAMB1, LAMB2, LAMC1, MDK, MPZL1, NRG1, OCLN, PRSS1, PRSS2, PTN, WNT11, WNT4, WNT5A, WNT6, WNT8A

Column: mmc4.xlsx-Table_S3_Sheet_2-Unnamed_3
Genes (18): CADM1, CD74, CDH1, DSG2, ERBB3, F11R, F2RL1, FGFR1, FGFR2, FZD2, FZD3, FZD5, MPZL1, NUCLEOLIN, OCLN, PTPRZ1, SDC2, SORT1
